Source: Rummagene, which extracts columns of genes from supplementary tables. Genes are given as human symbols even where the study used another organism, and not in the table's order.

Genes (293): MTUS1, NPC1, ZNF133, C1QTNF2, CDK4, SYNCRIP, TLN1, MCM5, THAP11, LMNA, PMEPA1, VRK1, SCAMP4, POLR1B, SLC3A2, VCL, GEMIN4, PREX2, PSMC4, FADS1, EIF3CL, BID, SACS, CCDC80, AGGF1, ALG2, SBSN, GATA1, CD63, PNPLA6, PAK4, UCHL3, ELOVL5, CAPN1, IFNG, SIGIRR, FOSB, ISG15, GTF3C1, HELB, TMEM97, ACTN1, PTP4A1, SLC37A2, SCAF1, VPREB3, NDUFS4, EBP, FLOT2, IFI44L, MRPL27, MAP2K5, LPAR1, PKP3, NCK1, POMZP3, SIDT1, RPN2, PILRB, TUBA3D, ACSS2, SLC8B1, SCUBE2, FUS, NUCB1, VPS29, ABTB2, ZNF217, TRPV6, ATP5F1B, XAB2, NTF4, RHBDF2, SPG7, THRB, HARS2, NOP16, IGHMBP2, PKD1, CYP2S1, EXOC3, RTL8C, GCN1, ATP5F1C, E2F2, CDCA8, CBX1, NXT2, CDIPT, NISCH, USP11, ACKR1, TUBGCP6, TWF2, SLC25A11, DECR2, ETV3, POLM, RUSC1, G6PD, PCYOX1, PTCD1, ILK, TUBB, KRT7, FZR1, MLPH, PAPSS1, SARS2, SPR, MAN2C1, SLC35C1, DNASE2, AIFM1, CCM2, IGFBP4, CDC73, TRAF6, DGKQ, TMEM9, POMT1, PSAP, IFIT3, SFPQ, SCRN1, DOK1, CDH19, NCLN, PCNA, TUBA1C, C1QTNF6, CLU, LHB, FPGS, CANT1, THADA, CLASP2, PFKL, SST, TEX264, NPIPB3, DNM1L, SOX2, CYP24A1, EIF4G3, MGAT1, KPNA6, VAMP5, PPFIBP1, KRT8, AP2B1, BCAP31, STON1, SEPHS1, CFD, KIDINS220, MAPK8, LONP1, PGD, TUBA1A, CTSD, TUBA4B, TACC3, IGFBP6, CXXC1, MAP4, MEF2D, IFITM1, ICAM1, CASP3, GSTT2, DHX9, GLA, AKAP1, CPB2, PROK1, PDIA4, SNRPB2, SNX17, NT5C, DDB2, TPD52L1, XPO6, YWHAH, NRDC, CYFIP1, OASL, ZCCHC9, PTPRF, CXXC5, PKM, IRF7, VCAN, AURKB, SEMA4B, RANBP10, FH, IL13RA1, TUBB3, MRPL48, NR2F6, JAG2, ZNF76, FOLR1, GRN, KLF6, SERPINE2, MEN1, ABTB3, XRN2, TKT, ACTB, NDUFA10, PPP2R5A, CAVIN1, SLC22A3, ZNF135, TAFA2, UBA1, GPM6B, OAS1, SUSD1, CARS1, GLG1, ASPH, ABCC2, HSPBP1, TNFRSF10A, CD36, SLC2A2, CLK2, DCTN2, MMP14, PCNX1, CSTF3, ELOVL1, ABCD1, GAA, FDPS, CARMIL1, APOBEC3C, MCM7, PPIE, MAP1S, HYAL4, PLXNB2, LAMB2, SMARCA1, LAPTM4B, MRC2, MTOR, ZNF215, PLCE1, FLNB, ALDH1A1, LTBR, ACTN4, HSPG2, DNMT1, CDC20, NOP2, YEATS4, JOSD2, DKC1, FSTL3, GGT1, RRP7A, ALDH3A1, TUBB2A, ALDOA, SAMM50, RBM28, SLC7A7, PTPN3, EHD1, TCF4, INSIG1, TXNRD1, SLC9C1, TRIM28, BLOC1S1, CIAPIN1, TGIF1, LOXL1, COL7A1, PPP1R14D, CENPF, GBA1, L3MBTL2, PKN2, BHLHE41, CPSF1, STIM1
Column: pone.0013169.s011.xls-Gene_Expression-Symbol; pone.0013169.s014.xls-Overlap_with_published_screens-Unnamed_0
Caption: the genes considered present on the chip differed significantly between mock and infected samples (**Table S2**)  Gene expression data for 300 influenza virus regulated genes identified in our experiments. Values are log2 normalized gene expression intensities (see Experimental Procedures).(0.28 MB XLS)  Click here for additional data file

Genes (35): AIFM1, TUBA1A, NOP16, VCAN, TUBA4A, EXOC3, BHLHE41, HARS2, CBY1, TUBA1C, PMEPA1, TMEM97, RRP7A, CARMIL1, CDC73, CCDC80, PDIA4, MTOR, RTL8C, RHBDF2, LONP1, CFD, NPC1, EIF3C, ISG15, NTF4, PREX2, SAMM50, THADA, ACSS2, UBA1, FLOT2, SBSN, JOSD2, TWF2
Column: pone.0013169.s011.xls-Gene_Expression-Alias

Genes (6): DNMT1, CAPN1, ISG15, ICAM1, OAS1, GAPDH
Column: pone.0013169.s010.xls-Feuille1-Gene_Symbol
Caption: log2 > 2 or <−2 and the availability of primers for the quantitative PCR (**Table S1**)  Specific primers used for real-time quantitative RT-PCR.(0.01 MB XLS)  Click here for additional data file

Paper: PMC2949399
